Paper: PMC6451233
Source: Rummagene, which extracts columns of genes from supplementary tables. Genes are given as human symbols even where the study used another organism, and not in the table's order.

Column: 12967_2019_Article_1864.nxml--Biomarker
Caption: abundance of publications related to BMs [8]. However, as previously reported by Poste in 20**1**  Pharmacogenomic BMs in drug labelingHLA-BESR(Hormone receptor)ERBB2(HER2)EGFRALKCYP2D6ESR, PGR(Hormone receptor)UGT1A1PML-RARACD274(PD-L1)G6PDF2(Prothrombin)F5(Factor V Leiden)PROCPROS1SERPINC1(Antithrombin III)TPMTBRAFBCR-ABL1(Philadelphia chromosome)IFNL3(IL28B)CYP2C19RETDPYDHLA-ANAGSCYP2C9TPP1RASROS1Nonspecific(Congenital Methemoglobinemia)IL2RA(CD25 antigen)Nonspecific(Genetic Susceptibility to Malignant Hyperthermia)MYCNCYP2B6GALNSIDH2Nonspecific (genetic susceptibility to malignant hyperthermia)DMDESR(hormone receptor)ESR, PGR(hormone receptor)ESR, PGR(Hormone Receptor)Nonspecific(NAT)Chromosome 17pChromosome 11qKITPDGFRBFIP1L1-PDGFRACYB5RCFTRHLA-DQA1, HLA-DRB1Chromosome 5qNonspecific(congenital methemoglobinemia)NUDT15FLT3NPM1HPRT1BRCAMicrosatellite instability, mismatch repairMS4A1(CD20 antigen)PDGFRAESR(Hormone Receptor)CASRMicrosatellite Instability, Mismatch RepairCYP3A5SLCO1B1CYP1A2BCHEIL12A, IL12B, IL23APOLGNonspecific(urea cycle disorders)VKORC1
Genes (38): ALK, BCHE, BRAF, CASR, CFTR, CYP1A2, CYP2B6, CYP2C19, CYP2C9, CYP2D6, CYP3A5, DMD, DPYD, EGFR, FLT3, G6PD, GALNS, HLA-A, HLA-B, HPRT1, IDH2, KIT, MYCN, NAGS, NPM1, NUDT15, PDGFRA, PDGFRB, POLG, PROC, PROS1, RET, ROS1, SLCO1B1, TPMT, TPP1, UGT1A1, VKORC1
